Paper: PMC5737498
Gene lists read by software from the paper's tables and supplementary files (Rummagene). Names were converted to human gene symbols, whatever the organism studied; row order is not kept.

Column: gkx565.nxml--Name
Caption: identified, including poly ADP-ribose glycohydrolase (PARG), TARG1, ARH3, NUDT9 and NUDT16 and ENPP1 (Table **2**)  Summary of deADP-ribosylation enzymesC6orf130 OARD1LRP16C20orf133ARH1ARH3
Genes (6): NUDT9, ADPRH, ENPP1, ADPRS, NUDT16, PARG
